Paper: PMC12311077
Gene lists read by software from the paper's tables and supplementary files (Rummagene). Names were converted to human gene symbols, whatever the organism studied; row order is not kept.

Column: 12672_2025_3219_MOESM8_ESM.xlsx-RPC-Unnamed_1
Genes (6): IL5 CXCL11 IL6 TNFRSF9 KITLG CSF1

Column: 12672_2025_3219_MOESM10_ESM.xlsx-Sheet1-Table_S9_The_abbreviations_for_inflammatory_factors_and_blood_cell_perturbation_phenotypes
Genes (9): CSF1 IL6 IL1A TNFRSF9 IL5 CXCL5 KITLG CXCL11 CXCL6
